Paper: PMC3441810
Source: Rummagene, which extracts columns of genes from supplementary tables. Genes are given as human symbols even where the study used another organism, and not in the table's order.

Column: 1476-4598-11-52.nxml--GENE_NAME
Caption: genomic profiling database of 218 PCa specimens generated at Memorial Sloan-Kettering Cancer Centre (MSKCC) [4**3**]  List of KDM genes significantly up- or down-regulated in PCa clinical subtypes (MSKCC and Oncomine databases)KDM1BKDM2BKDM3BKDM4CKDM4DKDM5AKDM5DKDM7
Genes (14): KDM1A KDM1B KDM2A KDM3A KDM3B KDM4A KDM4B KDM4C KDM5A KDM5B KDM5C KDM6A KDM6B PHF8

Column: 1476-4598-11-52.nxml--GENE
Genes (10): KDM1A KDM2A KDM3A KDM4A KDM4B KDM4C KDM5B KDM5C KDM6B PHF8

Column: 1476-4598-11-52.nxml--Gene
Genes (7): KDM1B KDM2B KDM3B KDM4C KDM4D KDM5A KDM5D
